Gene lists read by software from the paper's tables and supplementary files (Rummagene). Names were converted to human gene symbols, whatever the organism studied; row order is not kept.

Genes (15): C2 C3 C4A C5 KRAS KRT31 KRT34 LZTR1 MMP11 PSEN1 PSEN2 PTPN11 RD3 SDCBP SOS1
Column: v1.xml-Table_3-TCI-RFacetScale

Paper: PMC2810834
